Paper: PMC11780527
Source: Rummagene, which extracts columns of genes from supplementary tables. Genes are given as human symbols even where the study used another organism, and not in the table's order.

Column: thnov15p1949s1.pdf-5-Gene
Genes (16): CD44 ATG7 ATG4B ATG10 ULK1 ATG3 ATG13 ATG14 PROM1 ATG16L1 BECN1 ATG12 SQSTM1 SOX2 RB1CC1 ATG5
